Source: Rummagene, which extracts columns of genes from supplementary tables. Genes are given as human symbols even where the study used another organism, and not in the table's order.

Genes (10): PLAC8 C3 C7 C9 C5 C2 C4A C12orf57 SUPT20H C6
Column: IJB2014-680983.nxml--Type
Caption: 15 different types of band patterns as shown in Figures 1(a) and 1(b) and **Table 2**  Frequency of coagulase genotypes in the MRSA isolatesC1C2C3C4C5C6C7C8C9C10C11C12C13C14C15

Paper: PMC4745461
